Paper: PMC12883144 (part 1 of 2)
Source: Rummagene, which extracts columns of genes from supplementary tables. Genes are given as human symbols even where the study used another organism, and not in the table's order.

Column: ACEL-25-e70409-s008.xlsx-2_a_Centenarian_-_Healthy-Assay; ACEL-25-e70409-s008.xlsx-2_b_Centenarian_-_Geriatric-Assay; ACEL-25-e70409-s008.xlsx-2_c_Geriatric_-_Healthy-Assay; ACEL-25-e70409-s008.xlsx-2_d_Tame_comparison-Unnamed_14; ACEL-25-e70409-s008.xlsx-2_d_Tame_comparison-Unnamed_26
Genes (717): IL17F, LGMN, PARP1, EIF4G1, CTSZ, GMPR, SMPDL3A, IL2RA, CD2AP, CXCL16, CXCL12, CRELD2, ESM1, ITGA11, COL6A3, PTN, ADAMTS13, NFATC1, FCGR2A, NOTCH1, CD200R1, NID1, CA13, MEPE, ITGB2, IGFBP2, ADA, ENG, FUCA1, NFASC, TNFRSF10C, NPTXR, HYAL1, GGH, IL1RN, GDF2, CD93, HSPG2, LGALS3, EGF, LAMP3, RNASET2, AMY2B, COL9A1, LY6D, THPO, STX8, CCL28, RETN, ARHGEF12, PLIN3, LILRB1, DPP7, PRDX3, CLC, TSLP, ENPP2, MFAP3, LPL, SCGN, DNAJA2, CXCL8, FCRL2, ZBTB17, SLAMF7, SOD1, HLA-DRA, PLXNA4, PRKAR1A, CTSD, PLAT, CD46, CTSO, AXL, TNFRSF14, ACOX1, NTRK2, PSPN, C1QTNF1, OSM, ANGPTL2, MAPK9, SULT2A1, KLRD1, HK2, FLT3LG, SKAP2, APOM, TGFB1, AMN, HEBP1, CCL20, FGF5, MANF, FAP, CXCL5, GLRX, CXCL1, CCL21, FABP9, PRSS27, LEP, STK4, NTF3, CRKL, PLXNB2, ART3, LSP1, FGF19, IL18R1, NPPB, ARTN, PTGDS, PILRB, COLEC12, TRAF2, SAMD9L, CXCL10, SIGLEC7, LGALS1, EPHA1, PDGFRA, HYOU1, NBN, CCL23, PTPRF, FKBP1B, FCGR3B, KYNU, NCF2, PIK3AP1, SLITRK6, NPDC1, VWF, USP8, MILR1, ADGRE5, SIT1, KLRB1, CCN2, CD69, FAS, IL24, ICAM1, MAP2K6, REG4, TNFRSF4, IKBKG, FETUB, PROK1, AGRP, NPPC, COL1A1, COL4A1, SRPK2, CCL27, CCL11, TCN2, UMOD, NT5C3A, PLA2G2A, WAS, GHRL, NCAM1, IL1A, MATN2, LDLR, EGFR, MYO9B, TFRC, THBS4, CCL16, LGALS9, RNASE3, IL7, NCK2, ANGPT1, CHEK2, CCL18, SELE, AMBN, GAS6, PNLIPRP2, DAG1, MZB1, OSCAR, ADGRG2, IFNLR1, PSMG3, ST6GAL1, LACTB2, VEGFA, CLEC5A, EFEMP1, EPO, TREM2, TFF2, LAMA4, PLPBP, MMP10, FASLG, IL6R, CRTAC1, CRHBP, EDAR, PTX3, MGMT, IL5, PRDX5, SERPINB5, MFAP5, ENTPD6, ITGB1BP2, SCG3, TGFBR3, TPSAB1, PRCP, VASH1, FABP1, IL10RB, MEGF9, TSHB, PCSK9, IL4R, SEMA3F, CHRDL1, CHL1, ENPP5, PCOLCE, MEP1B, NUB1, SERPINA12, CD48, CASP3, NRCAM, LILRB4, SUSD1, NME3, ADAM23, ROR1, CBLIF, MB, IL2, PDGFA, JUN, ICAM2, CXCL17, PCDH1, CLUL1, CXCL3, B4GALT1, TNFRSF13B, CCL17, TNFSF10, SCGB3A2, ERBB3, DPT, LAT, PLA2G4A, FADD, KIT, ANG, PLAUR, CD160, ANGPTL1, FCAR, CR2, FCRL6, HMOX1, TFPI, LILRB5, RCOR1, DKK3, CCL5, TNFSF13, CCL13, TPT1, GP1BA, PRKAB1, CCL22, IL32, SERPINB8, GRAP2, DCN, ARNT, CD163, FIS1, CD40, PTPN6, REG1A, GSTA1, ROBO1, PRSS2, TIMP1, MEGF10, IL18BP, CD83, NUDC, CDH5, IL1B, BTN3A2, IL20RA, IL6, SNAP23, DCTPP1, SPP1, CD14, HLA-E, VEGFD, LRP11, CSTB, CD6, TGFBI, PAPPA, MERTK, CNTN1, PREB, CA3, SOST, CLIP2, CEP164, LTBR, EPHB4, PDGFRB, OSMR, ALCAM, TYRO3, ENPP7, PTPRS, AXIN1, CLEC4A, DPP4, EGLN1, DGKZ, CDH6, MARCO, PDCD6, ADAM15, CNST, SHMT1, CSF3, SIGLEC10, MSTN, MSMB, NRTN, MLN, IL17C, CD22, CNPY2, CTSL, DFFA, MCAM, TIE1, MMP7, ITIH3, CELA3A, CD55, IL33, HSPA1A, IRAG2, GBP2, AZU1, TNF, HPCAL1, DNER, TFF3, LBP, TLR3, S100A11, PRELP, HCLS1, IL22RA1, ACAN, TNC, CCL14, ADAMTS16, ESAM, CD4, BOC, ENAH, BAG6, SPINT2, PRTN3, TNFSF13B, IL4, ALDH3A1, SLC39A5, GZMA, LCN2, IL12B, GPR37, XG, GAL, VSTM2L, DUOX2, HNRNPK, ADGRE2, NFATC3, ACP5, CCL7, IL36R, CTSH, SDC1, VSIR, SCARF1, HSD11B1, AGER, PSIP1, FXYD5, ANGPTL3, TNFAIP8, CCL4, WFIKKN2, CTRC, SIRPA, PI3, CCL24, METAP1D, MVK, KITLG, THBD, BTN2A1, TNFRSF11B, IL17D, IL6ST, DIABLO, MCFD2, ATP5IF1, GOPC, CD84, DAPP1, CCL3, ICA1, ACE2, TBC1D5, ANXA4, CDON, ACY1, GALNT3, LGALS4, FABP2, HSPB1, CEP43, S100P, COL18A1, CPB1, GP2, IL1R2, IL12RB1, PDLIM7, CHIT1, SPON1, CNDP1, CXCL14, PEAR1, CCDC80, SIGLEC1, RGS8, LRRN1, COMP, IL15, BPIFB1, OLR1, IGFBPL1, TNNI3, CCN3, CLTA, RARRES2, CDH17, IL15RA, VCAM1, F7, PROC, PDGFB, C1QA, CDH1, IL18, GH1, WNT9A, GZMH, SERPINE1, LY75, ISM1, NELL2, PPP1R2, IL19, PRSS8, GDF15, GUSB, LAP3, ITGB1, CES1, LEPR, MPIG6B, SSC5D, CNTNAP2, GZMB, SDC4, PPP1R9B, CST6, PTH1R, YTHDF3, ADH4, DLK1, TCL1B, FABP4, CD244, FOXO1, WASF1, TGFA, HEXIM1, BLMH, CTSB, VIM, GRK5, F9, DOK2, IRAK4, FABP6, ANGPTL4, CEACAM8, STK11, IGFBP3, VASN, AMY2A, FGF2, TRIM21, FSTL3, ADA2, DNAJB8, NOTCH3, LIFR, IL16, IL11, ITGB6, PRKCQ, ITM2A, FAM3C, TANK, CHI3L1, KRT19, LTBP2, IL20, PAG1, CASP2, CDHR5, CORO1A, ICAM4, EDIL3, OMD, CRHR1, CA4, THOP1, SERPINA11, TGM2, LY9, IGFBP1, PADI2, CST7, NCLN, KYAT1, PM20D1, SNX9, TIMP3, ANXA11, RABGAP1L, QDPR, NRP1, IL10RA, SPRY2, BACH1, CD70, CRLF1, ACTN4, IGFBP6, SH2D1A, TIA1, RAB37, MNDA, MPHOSPH8, C2, BCR, AKR1C4, REN, TINAGL1, IL13, IL17A, SELP, EIF5A, CD209, CCL25, PGF, CD59, CCL15, CHRDL2, EPCAM, PKLR, DNPH1, PLTP, CLSTN2, QPCT, IGSF8, CRX, IL5RA, SPINK4, NECTIN2, CGREF1, SORT1, TNFRSF11A, LILRB2, GLO1, LTO1, REG1B, CLEC4C, FCRL3, BSG, TRIM5, CD200, SCRN1, SFTPD, GYS1, CST3, FST, SCGB1A1, IL2RB, CKAP4, EIF4EBP1, IFNGR1, PON3, SPARCL1, F2R, SIRPB1, PLXNB3, AGRN, JCHAIN, AOC1, MET, CDH2, LHPP, TSPAN1, DPP10, SLAMF1, CLEC1A, CA1, ENTPD5, DECR1, CTF1, MTPN, ACTA2, AGXT, TPP1, VAMP5, NCR1, PON2, CPA1, CSF1, TNFSF12, CLEC4D, CRIM1, FCRL1, IGFBP7, TNFRSF13C, TIMD4, CDSN, SEMA7A, CEBPB, IL3RA, IRAK1, SSC4D, CEACAM21, IL10, SMOC2, SPON2, ICAM5, DBNL, ICAM3, FBP1, CXCL6, CLEC4G, CXCL9, LILRA5, SELPLG, AHCY, PPIB, REG3A, CANT1, CCL26, GLOD4, CXADR, COMT, PLA2G1B, CD58, DDC, TNFSF11, IFNG, CD79B, IL33R, GPNMB, ANPEP, APLP1, CA5A, PCDH17, LAIR1, PAM, IL17RB, AK1, AOC3, TYMP, BANK1, MMP1, CTSC, CD276, PNPT1, FCN2, ITGA6, TP53INP1, NADK

Column: ACEL-25-e70409-s008.xlsx-2_d_Tame_comparison-Unnamed_1
Genes (55): GDF11, ICAM1, HBG1, AFP, LGALS3, IGF1, SAA1, LHB, HSP90AB1, GPX5, ALPL, CD4, IFNG, GH1, TGFBI, IGFBP1, SOD2, IGFBP3, B2M, APP, SHBG, VWF, TFRC, SERPINE1, CD8B, BHMT2, FGF23, VCAM1, TP53, SIRT2, GDF15, NAMPT, SOD3, TG, TIMP4, CST3, TNNT2, CRP, TNFRSF10A, TGFB1, FOLH1, IL2, TNF, MPO, IGF1R, EDN1, LEP, GHR, TXNRD1, CD8A, LOC102724197, NPPB, IL6, FSHB, IL1B

Column: ACEL-25-e70409-s008.xlsx-2_e_Sebastiani_2020_comparison-Unnamed_1; ACEL-25-e70409-s008.xlsx-2_e_Sebastiani_2020_comparison-Unnamed_36; ACEL-25-e70409-s008.xlsx-2_i_Reed-Cent_Sig-Unnamed_1; ACEL-25-e70409-s008.xlsx-2_i_Reed-Cent_Sig-Unnamed_36
Genes (713): SAMD9L, CRIM1, SIT1, B4GALT1, CDH2, PCDH17, WFIKKN2, PEAR1, OSMR, CTSZ, SCGB3A2, S100P, SLC39A5, NFATC3, COL6A3, AGXT, SPARCL1, ARHGEF12, CXCL16, CD276, CRTAC1, CHI3L1, HYOU1, CA13, IL18R1, TBC1D5, GLRX, CDH17, PON2, TNFAIP8, SEMA7A, GYS1, PRKCQ, IFNG, KLRB1, HSPA1A, APLP1, PROK1, MATN2, TFRC, TINAGL1, TSLP, RCOR1, CCL3, TANK, AMBN, CLEC1A, NRTN, IL3RA, CDSN, IL2, ANGPTL1, NFATC1, ENTPD5, CXCL8, ZBTB17, TYRO3, CHEK2, UMOD, THBD, REN, ADA2, TNFRSF14, GRK5, FETUB, ICAM3, IL1B, PREB, MILR1, RAB37, IL24, CXCL5, EFEMP1, IL10, CES1, ENAH, QDPR, LILRB5, CD163, PON3, SIGLEC7, RNASE3, ENPP5, ADA, LTBR, SULT2A1, SORT1, CD83, CTSO, SERPINA11, PDGFA, ACE2, SELE, COMT, TNFSF10, IL1R2, CD200R1, ADAM23, PRKAB1, CCL22, MNDA, VASH1, BLMH, NOTCH1, MEGF10, NPPC, IL4R, SEMA3F, PLXNA4, CLSTN2, CBLIF, LGALS3, LILRB1, ALCAM, GH1, TNFRSF4, IL17RB, ISM1, JCHAIN, NECTIN2, S100A11, XG, HSD11B1, CD6, SSC4D, REG1A, PM20D1, CSTB, COL4A1, HLA-DRA, IL17F, REG3A, ANGPTL3, SLITRK6, IL10RA, TGM2, CD2AP, PDGFRA, DPP10, WASF1, CD4, SCRN1, CPA1, ESM1, SCARF1, PLA2G1B, PSMG3, CDH1, DNPH1, PTN, PLA2G2A, CCL14, HEXIM1, RNASET2, ITGB1BP2, CRHR1, IL15, ITGA6, AGER, CRHBP, IL20, IRAK1, FBP1, CRELD2, FCGR3B, TIMP1, TNFRSF11A, IL12RB1, EGLN1, CA4, TP53INP1, ANGPTL2, FOXO1, IL5RA, IGFBPL1, LRP11, CXCL10, CLEC4C, CSF3, CCL26, SLAMF7, TFF2, CA3, PRDX5, CCL13, SDC1, LILRB4, LACTB2, MANF, MPIG6B, EGFR, CASP3, SPINK4, DUOX2, C1QA, PRCP, SERPINB8, IL19, SERPINA12, IL2RB, NUB1, DCTPP1, TCN2, FABP9, OMD, VIM, CXCL3, CTSH, MSTN, IL17C, SMPDL3A, ENPP2, ICAM4, NTRK2, CST3, LY6D, AOC1, PRELP, KLRD1, COL1A1, MEP1B, STK11, EIF4G1, ART3, CCN3, WAS, HSPG2, VWF, DCN, LAMP3, ROR1, IL1A, IL7, IKBKG, REG4, RABGAP1L, STX8, CCL16, CEP43, VAMP5, IL32, C2, TPP1, SNAP23, LAMA4, MFAP5, CCL5, CCL17, PDGFB, IL18, IL6R, MB, TGFB1, TNFRSF13C, KYAT1, IL16, CD209, SPRY2, CNST, FCRL3, PTH1R, PTX3, VASN, F7, TIE1, NCAM1, ARTN, ITGB6, TRAF2, KIT, CCN2, LIFR, CEACAM21, CLC, MZB1, TSHB, ENTPD6, SSC5D, CEACAM8, GDF2, CNDP1, TNFRSF10C, IRAG2, FCRL1, SIRPA, NBN, TFF3, MGMT, DPP7, CORO1A, PADI2, VSIR, FASLG, CCL21, TRIM21, TGFBI, ENG, COMP, CLEC4G, LY75, SPON1, DNAJB8, CD200, CELA3A, CD160, LCN2, LBP, CCL4, CCL27, DKK3, TNNI3, MAP2K6, HCLS1, KRT19, NRP1, CHL1, EPHA1, TCL1B, CCDC80, IGFBP1, MAPK9, ADGRG2, EIF5A, IL33, GLO1, FST, IGFBP6, THOP1, ADAMTS13, CD59, GALNT3, BANK1, ADGRE5, VCAM1, SPINT2, IL18BP, GHRL, EPCAM, CEP164, SFTPD, GZMA, MLN, CCL18, SCGN, CD69, GLOD4, CRX, CHRDL2, ENPP7, CTF1, LSP1, CPB1, IL15RA, PLTP, DBNL, CD46, ADH4, BAG6, ACP5, NPDC1, AXIN1, IL5, PLIN3, NTF3, CCL25, HLA-E, MFAP3, SOST, BOC, OSCAR, AZU1, CD84, LGALS9, ITM2A, NELL2, PLAT, TSPAN1, THBS4, IGFBP2, IGSF8, CKAP4, IL1RN, BSG, OLR1, PLXNB2, COL18A1, ADGRE2, CTRC, MMP10, AMN, CA5A, CST7, CLUL1, VEGFD, MTPN, CST6, IGFBP3, CTSL, LGALS4, GUSB, SCG3, PPIB, CD22, SERPINB5, GP1BA, PAPPA, EDIL3, BCR, NPPB, LILRB2, DOK2, FCRL6, PTGDS, WNT9A, DAPP1, CXADR, EGF, CDHR5, PTPRF, CXCL1, CXCL6, ANGPTL4, LEPR, STK4, ACOX1, LDLR, QPCT, FABP2, IL22RA1, IL33R, HSPB1, PDCD6, PRDX3, SRPK2, AGRN, AK1, LPL, CLEC4A, LEP, PRKAR1A, GPNMB, BPIFB1, CCL11, EIF4EBP1, PLAUR, MMP7, PTPN6, AMY2B, NCLN, ERBB3, TNC, PCOLCE, SKAP2, EDAR, ICAM5, ARNT, FCRL2, MERTK, FGF2, TNFSF12, RARRES2, EPO, SELP, SIRPB1, PPP1R9B, F2R, ALDH3A1, OSM, TGFBR3, DPP4, FIS1, MSMB, VEGFA, TNFSF13, FGF19, GPR37, CD14, USP8, KYNU, PRSS8, IL12B, CDH6, NCK2, DLK1, PNPT1, AKR1C4, YTHDF3, REG1B, CRLF1, TFPI, IL6, PAM, LGMN, GZMH, PLPBP, RGS8, MARCO, ADAMTS16, PLA2G4A, CHRDL1, ANXA4, IL20RA, NCF2, SMOC2, CNTNAP2, IL17D, ST6GAL1, IL13, CLTA, CD244, CLEC4D, GMPR, C1QTNF1, PRSS2, VSTM2L, FXYD5, JUN, TREM2, CGREF1, ESAM, MCFD2, HYAL1, ACAN, CR2, TGFA, LGALS1, TIMP3, HNRNPK, GZMB, TNFSF13B, METAP1D, NPTXR, SDC4, TNFRSF13B, AGRP, DNER, PRTN3, SERPINE1, COL9A1, IL4, PCSK9, ITGB1, GGH, CANT1, IFNGR1, ACTA2, HMOX1, MPHOSPH8, MEPE, LAT, TPSAB1, HK2, AXL, DECR1, FCAR, FLT3LG, CASP2, THPO, NOTCH3, TNFSF11, PKLR, PDGFRB, MYO9B, GRAP2, PSPN, KITLG, NADK, SHMT1, NME3, ACTN4, IL36R, FABP4, PLXNB3, ICAM1, GOPC, HPCAL1, CXCL14, CXCL12, CTSD, BTN3A2, CRKL, DGKZ, CA1, NRCAM, SLAMF1, SIGLEC10, CDON, ICAM2, SH2D1A, FGF5, SIGLEC1, CSF1, IL2RA, TNF, CTSC, LRRN1, SELPLG, SNX9, DNAJA2, IL17A, CCL24, CD40, IFNLR1, IL10RB, IL11, ROBO1, SOD1, PPP1R2, GAS6, CLIP2, FAP, TIMD4, CXCL17, SPP1, AHCY, PRSS27, ADAM15, FAM3C, HEBP1, DAG1, F9, PSIP1, CD48, GSTA1, CCL15, FCN2, FSTL3, NUDC, BACH1, CXCL9, ANXA11, MET, FAS, CEBPB, LTBP2, APOM, ANPEP, TPT1, PDLIM7, CHIT1, PNLIPRP2, MEGF9, LILRA5, RETN, ACY1, ICA1, NFASC, TYMP, AMY2A, SPON2, FADD, SCGB1A1, PROC, SUSD1, IL6ST, TLR3, CNPY2, PCDH1, CCL23, PARP1, FABP1, CDH5, EPHB4, MCAM, COLEC12, CCL28, CTSB, TRIM5, CNTN1, GP2, ATP5IF1, CD58, BTN2A1, DFFA, IGFBP7, GDF15, LAP3, FKBP1B, TNFRSF11B, CD55, PTPRS, CCL20, MVK, LY9, CD70, ITIH3, CD79B, NCR1, LHPP, CD93, DPT, LTO1, GAL, MMP1, ITGA11, ANGPT1, DIABLO, PIK3AP1, FCGR2A, DDC, ANG, AOC3, NID1, LAIR1, FUCA1, FABP6, IRAK4, ITGB2, CCL7, CLEC5A, GBP2, TIA1, NT5C3A

Column: ACEL-25-e70409-s008.xlsx-2_e_Sebastiani_2020_comparison-Unnamed_48; ACEL-25-e70409-s008.xlsx-2_i_Reed-Cent_Sig-Unnamed_48
Genes (713): GPNMB, IL7, ITGA6, CCL13, IL12RB1, PAG1, LHPP, F2R, FABP4, CTSC, SCGB1A1, MSTN, B4GALT1, JUN, IL6R, CCL7, TFPI, HLA-E, CEP43, IGFBP6, PSIP1, FGF5, PRDX5, MCFD2, FAS, CD79B, CXCL12, PLXNA4, KIT, F9, FLT3LG, AMY2A, JCHAIN, SELP, FOXO1, GMPR, DAPP1, AKR1C4, IL4R, VEGFD, NCR1, CDHR5, CNTNAP2, CHI3L1, C2, TYMP, FAM3C, CDH6, ENTPD6, S100P, ACOX1, EGLN1, PDGFRA, TPSAB1, NFASC, PROK1, PPP1R2, ACAN, CTSO, LAMA4, LIFR, CLEC5A, CD2AP, SIGLEC10, C1QA, RARRES2, BANK1, ADA2, FAP, PSPN, EFEMP1, LILRB5, EDAR, TFF3, CDSN, DNER, AXL, CXCL3, LY75, CCL18, SCG3, IL24, MEGF10, PCDH17, EDIL3, FST, EIF4G1, LDLR, IL17D, MGMT, KYNU, CXCL9, THBS4, CRLF1, HSPA1A, SDC4, IL18BP, NRTN, CASP3, GP2, TINAGL1, LSP1, CHRDL1, CD84, DNAJA2, CD163, SEMA7A, IL17A, BTN3A2, CLTA, THPO, TRIM5, SERPINA11, MEP1B, SLAMF1, C1QTNF1, PKLR, ADA, CD70, DPT, IL1RN, IL17RB, DBNL, SSC4D, IL2, NID1, HSD11B1, CXADR, BLMH, NOTCH3, CD244, CCL26, ICAM1, STK4, NOTCH1, PRKCQ, TNFRSF14, PRKAR1A, CDH17, SAMD9L, PTPN6, MB, SERPINE1, CLEC4D, REN, LAT, IGFBPL1, FXYD5, ROR1, WASF1, AZU1, SLAMF7, PDGFA, GAL, TNC, CCL24, CD40, VAMP5, CTSL, NBN, NPPC, FCRL6, NUDC, SERPINA12, CDH2, GLO1, ANG, IL2RA, ADGRE5, CCL4, ENAH, LPL, GSTA1, CXCL6, CKAP4, RNASET2, CTSH, PON3, MFAP5, STX8, EGF, MNDA, GGH, CNTN1, CCL25, KRT19, PTX3, NECTIN2, FCGR3B, IL20RA, LACTB2, CD22, XG, ENPP5, FCAR, BCR, FCN2, CCL21, CCL14, COMT, SLC39A5, FBP1, LTBR, SFTPD, PADI2, CD4, CST7, CD58, CXCL16, PILRB, AGER, ICA1, MET, TIMP1, ACTA2, LILRB1, PLTP, LEPR, TNFRSF11A, IL17C, TNFSF11, ADAM23, CA3, PEAR1, PDCD6, RAB37, GDF2, CTSZ, CD83, FABP1, CXCL17, CNST, CD160, IL12B, CRTAC1, LY6D, PLA2G2A, REG3A, GLRX, PCOLCE, TIE1, DCTPP1, CXCL5, GALNT3, IL6, COL1A1, BPIFB1, MANF, FCRL2, TRIM21, PCDH1, CEP164, ARHGEF12, LBP, ADGRG2, ANXA11, ICAM2, STK11, SULT2A1, PIK3AP1, ANGPTL3, TFRC, LILRB4, CLIP2, MMP10, CCL20, OSCAR, FIS1, MARCO, MLN, ALDH3A1, CCL15, ICAM5, PPP1R9B, LTBP2, TGFBR3, VSIR, ACTN4, IL17F, DOK2, COL6A3, EGFR, PTN, GH1, CCL5, SDC1, NPTXR, IL1A, PLA2G4A, HNRNPK, HK2, CCL27, CXCL10, MILR1, IL19, DKK3, TIMD4, ST6GAL1, TREM2, KITLG, MAP2K6, CD209, MERTK, CLSTN2, EPHA1, GP1BA, TNFRSF4, PLXNB2, MPHOSPH8, CTSB, TNFSF10, PRSS27, IL1B, IFNGR1, SELE, PREB, EIF4EBP1, ADAM15, CST3, PDGFRB, ARNT, ANGPTL2, ITM2A, SRPK2, CDON, CASP2, ICAM4, ITGA11, CD59, MVK, IL6ST, LAIR1, LILRA5, DFFA, PLA2G1B, AK1, ACY1, TRAF2, CLEC4C, MZB1, ADGRE2, ENPP7, FGF2, PDGFB, RNASE3, NFATC3, MPIG6B, VASN, FASLG, UMOD, NFATC1, KLRB1, ESM1, QPCT, FCGR2A, HMOX1, IL20, CNDP1, BSG, MEGF9, FKBP1B, GRK5, TNFSF12, IGFBP3, CPB1, VASH1, GZMB, IRAG2, TCL1B, ESAM, PTPRF, PTPRS, IFNG, TIMP3, NUB1, RGS8, LCN2, FGF19, IGSF8, DAG1, IL10RB, NCLN, DGKZ, CHIT1, PRKAB1, ADAMTS13, PLIN3, NTF3, CRELD2, APLP1, IL36R, TNFRSF13B, PLAT, AMN, SKAP2, PTGDS, COMP, PGF, FCRL3, NELL2, HEXIM1, IGFBP2, BOC, CCL16, DLK1, ARTN, FSTL3, CEBPB, CCL17, LEP, GAS6, ACP5, CLEC4G, REG4, IL18R1, TNFSF13B, SPINT2, CSF3, TNFAIP8, CA1, CLC, TPP1, TNNI3, IL5, SERPINB5, TYRO3, IL1R2, SSC5D, PNPT1, TNFRSF10C, THOP1, SPON2, PCSK9, NT5C3A, NCAM1, CCN3, CNPY2, CSTB, SIGLEC1, CD48, PNLIPRP2, AGRP, THBD, RABGAP1L, ROBO1, TGFBI, TSHB, CXCL8, AOC3, CTRC, OSMR, IL13, TSPAN1, TGM2, LAMP3, CEACAM21, COL18A1, VWF, SIT1, METAP1D, PRSS8, YTHDF3, PRSS2, SERPINB8, ENTPD5, IL15, TP53INP1, CHRDL2, ITGB1BP2, ACE2, MYO9B, ANGPT1, IL11, SORT1, SELPLG, MSMB, FCRL1, AGRN, FABP6, SPARCL1, IL10RA, VCAM1, NADK, CD69, DPP7, MEPE, PLAUR, ADH4, VIM, CA13, CELA3A, IRAK1, PAM, WAS, CHL1, SIRPA, IL33, LTO1, MTPN, COL9A1, EPO, DECR1, TANK, NCK2, IL18, PDLIM7, ICAM3, SNX9, OSM, MMP1, IFNLR1, PM20D1, KYAT1, SCRN1, VEGFA, IL16, DPP10, ADAMTS16, SPRY2, LILRB2, DNPH1, PPIB, PAPPA, PON2, CD200R1, DNAJB8, EPHB4, FABP2, PRDX3, GRAP2, CLEC1A, CD93, CD6, COLEC12, ALCAM, CRX, MATN2, FETUB, AOC1, ENPP2, NRP1, CCL3, PSMG3, CHEK2, SIRPB1, BTN2A1, ANGPTL4, MCAM, PRTN3, PLXNB3, S100A11, GPR37, F7, IGFBP7, CES1, ITGB2, NME3, GHRL, TBC1D5, EIF5A, CEACAM8, TCN2, LGMN, ERBB3, NPPB, CORO1A, LAP3, AMBN, AHCY, BAG6, TPT1, CRHBP, PTH1R, SMOC2, BACH1, NTRK2, MAPK9, IL33R, CTF1, DDC, ISM1, SCARF1, LRRN1, GBP2, SLITRK6, ZBTB17, IL10, CDH1, DPP4, HEBP1, HYOU1, TNFSF13, APOM, GZMH, SOST, IL4, KLRD1, CBLIF, RETN, CCDC80, CRIM1, VSTM2L, CCL28, CLEC4A, LRP11, CCL23, LY9, CPA1, ANXA4, NRCAM, GDF15, IL22RA1, SHMT1, HSPG2, AXIN1, CD55, WFIKKN2, TNFRSF13C, IL15RA, CGREF1, IL3RA, SNAP23, DCN, NPDC1, HPCAL1, ATP5IF1, CXCL1, CCN2, GOPC, USP8, HYAL1, CDH5, TIA1, PRELP, WNT9A, ENG, TNF, IRAK4, RCOR1, TSLP, AGXT, OLR1, CD276, ITGB6, MFAP3, DIABLO, QDPR, CA4, ITIH3, ART3, ANPEP, TGFB1, CRHR1, GZMA, HLA-DRA, EPCAM, PLPBP, PARP1, CD14, OMD, CTSD, CSF1, SOD1, SUSD1, IL2RB, MMP7, SEMA3F, ANGPTL1, IL32, HSPB1, TFF2, TGFA, CRKL, CST6, SMPDL3A, GYS1, GUSB, IL5RA, COL4A1, REG1B, SCGB3A2, TNFRSF11B, CD200, SPON1, GLOD4, AMY2B, CLUL1, CCL11, CA5A, SPINK4, TLR3, SCGN, SH2D1A, FABP9, IKBKG, PROC, PRCP, CR2, CXCL14, ITGB1, HCLS1, PI3, CD46, NCF2, IGFBP1, CCL22, REG1A, SIGLEC7, SPP1, FUCA1, DUOX2, CANT1, FADD
